Paper: PMC8050295
Source: Rummagene, which extracts columns of genes from supplementary tables. Genes are given as human symbols even where the study used another organism, and not in the table's order.

Column: 41598_2021_Article_87702.nxml--Gene_locus
Caption: The risk allele frequencies (RAFs) of all the variants are given in Table **3**  Comparison of RAFs of the variants between OW/OB and NW individuals along with the association of the variants with overweight/obesityMC4RBDNFFTOTMEM18NEGR1
Genes (5): BDNF FTO MC4R NEGR1 TMEM18
